Paper: PMC5641570
Gene lists read by software from the paper's tables and supplementary files (Rummagene). Names were converted to human gene symbols, whatever the organism studied; row order is not kept.

Column: fphys-08-00794.nxml--Abbreviations
Caption: Total cellular RNA was isolated from **1**  Primer sequences of reference genes and genes of interestACTBB2MTMEM14CQARSSIMTJP1TJP2OCLNCLDN1CLDN2CLDN7
Genes (10): ACTB B2M CLDN1 CLDN2 CLDN7 OCLN SIM2 TJP1 TJP2 TMEM14C
